Gene lists read by software from the paper's tables and supplementary files (Rummagene). Names were converted to human gene symbols, whatever the organism studied; row order is not kept.

Genes (44): AR AXL ACVR1B ATRX BCR BCL2L1 ASXL2 AURKB ARID1B ALOX12B BCOR ABL1 ARID5B ARID1A ANKRD11 BCL2L2 ARFRP1 BCL2L11 BCL10 BLM BBC3 ASXL1 BCORL1 B2M BCL6 AXIN2 ACVR1 ABL2 BIRC3 BCL2 BAP1 BARD1 ARAF AKT3 ATR AKT1 ATM AXIN1 AURKA AKT2 ALK ANKRD26 APC ARID2
Column: aqac161_suppl_supplementary_tables.docx-0-Genes
Caption: and copy number variations (CNVs) of 59 genes, involved in the main cancer pathways (**Supplementary Table 1**)  Click here for additional data file

Genes (44): CDKN2B BRAF CDK12 CDKN2A CHEK1 CD276 BRCA1 CD74 CBFB CASP8 CDK4 CDH1 CIC CHEK2 CD274 BRIP1 CALR CD79B CRLF2 CD79A CRKL CEBPA CENPA CBL BMPR1A BRCA2 CDKN2C CCND1 CDK6 BRD4 BTG1 CDKN1B CREBBP CDK8 CCND3 CHD4 CDKN1A CHD2 CCND2 EMSY CARD11 CDC73 BTK CCNE1
Column: aqac161_suppl_supplementary_tables.docx-0-Genes_1
Caption: and copy number variations (CNVs) of 59 genes, involved in the main cancer pathways (**Supplementary Table 1**)  Click here for additional data file

Genes (44): DDX41 ERCC1 EGFL7 CXCR4 DICER1 ERBB3 ERCC2 EP300 DDR2 DCUN1D1 EED DIS3 CSNK1A1 DNMT3B CTNNB1 EML4 EGFR ERCC3 EIF1AX ERCC4 DNMT1 EPHA7 DNMT3A CSF1R ERBB2 CUX1 DHX15 CTNNA1 EPHB1 EIF4A2 CTCF CTLA4 DAXX DOT1L CYLD E2F3 EPHA3 DNAJB1 CUL3 EPCAM EIF4E ERBB4 EPHA5 CSF3R
Column: aqac161_suppl_supplementary_tables.docx-0-Genes_2
Caption: and copy number variations (CNVs) of 59 genes, involved in the main cancer pathways (**Supplementary Table 1**)  Click here for additional data file

Genes (44): FH ETV5 ERCC5 FGF1 FAS FGF10 ERRFI1 FGFR3 FGF3 ETV1 FANCC FGFR1 FGF5 ABRAXAS1 ETS1 FANCD2 FANCL FANCE FGF14 TENT5C ETV4 FGFR2 EWSR1 ERG FGF4 FGFR4 FGF7 FANCA FGF8 FAT1 FGF6 AMER1 FLCN EZH2 FGF23 FANCF FGF19 FGF9 FANCI ETV6 ESR1 FANCG FBXW7 FGF2
Column: aqac161_suppl_supplementary_tables.docx-0-Genes_3
Caption: and copy number variations (CNVs) of 59 genes, involved in the main cancer pathways (**Supplementary Table 1**)  Click here for additional data file

Genes (44): FRS2 H3-3B GATA2 ADGRA2 H3C8 H1-2 GLI1 GSK3B H3C6 FLI1 GRIN2A H3C10 GATA6 H3C7 FLT3 FOXL2 GNA13 GATA1 GRM3 FLT1 FUBP1 GABRA6 GREM1 H3-3A GATA3 FLT4 GNA11 H3-5 H3C2 GID4 FOXP1 H3C3 GNAQ FOXO1 FYN H3C1 FOXA1 GEN1 GPS2 GNAS HGF H3C4 GATA4 H2BC5
Column: aqac161_suppl_supplementary_tables.docx-0-Genes_4
Caption: and copy number variations (CNVs) of 59 genes, involved in the main cancer pathways (**Supplementary Table 1**)  Click here for additional data file

Genes (44): IGF1 JAK1 H3C11 H3-4 IRS2 IGF2 HNRNPK IKBKE INSR IL7R HLA-A KDM5A IRF4 HRAS H3C15 IFNGR1 IDH1 JUN H3C14 IKZF1 INHA INPP4A INHBA JAK3 HOXB13 IL10 IRS1 HLA-C IRF2 JAK2 IGF1R HNF1A IDH2 KDM6A INPP4B HSP90AA1 KDM5C KAT6A HSD3B1 ICOSLG HLA-B H3C12 ID3 H3C13
Column: aqac161_suppl_supplementary_tables.docx-0-Genes_5
Caption: and copy number variations (CNVs) of 59 genes, involved in the main cancer pathways (**Supplementary Table 1**)  Click here for additional data file

Genes (44): MALT1 KDR MLLT3 KMT2C LYN MEN1 KLHL6 LAMP1 MAP2K4 KIF5B MITF LMO1 MDM4 KRAS MLH1 MAP3K14 KMT2A MAX MAPK3 KMT2D MGA MAP3K13 MET LRP1B MAP2K2 KMT2B MEF2B MAP3K4 MCL1 MAGI2 KEL LATS2 MAP2K1 MED12 MAP3K1 MAPK1 MPL KLF4 LATS1 KIT MDM2 KEAP1 LZTR1 MDC1
Column: aqac161_suppl_supplementary_tables.docx-0-Genes_6
Caption: and copy number variations (CNVs) of 59 genes, involved in the main cancer pathways (**Supplementary Table 1**)  Click here for additional data file

Genes (44): NSD1 NF2 PALB2 MYCL MST1 MYC NTRK2 NFE2L2 NF1 MSH3 NEGR1 NPM1 NOTCH1 MYB MUTYH MYCN NOTCH3 NAB2 MSH6 NKX3-1 PAK3 NCOA3 NUP93 MYD88 NOTCH2 PAK5 MST1R NKX2-1 NOTCH4 MTOR NTRK1 PRKN MYOD1 MSH2 NRAS NCOR1 NRG1 NBN PARP1 NFKBIA NUTM1 NTRK3 MRE11 PAK1
Column: aqac161_suppl_supplementary_tables.docx-0-Genes_7
Caption: and copy number variations (CNVs) of 59 genes, involved in the main cancer pathways (**Supplementary Table 1**)  Click here for additional data file

Genes (44): PDPK1 PPARG PNRC1 PAX3 PIK3C2B PPP2R1A POLE PIK3CG PREX2 PIK3C3 POLD1 PRKCI PRDM1 PIK3C2G PDK1 PDCD1 PRSS8 PIK3CB PPM1D PRKDC PIK3R1 PGR PAX5 PAX8 PPP2R2A PMS2 PRKAR1A PBRM1 PDGFRA PIM1 PMS1 PDCD1LG2 PAX7 PIK3R2 PMAIP1 PPP6C PIK3CA PLK2 PIK3R3 PHF6 PIK3CD PDGFRB PHOX2B PLCG2
Column: aqac161_suppl_supplementary_tables.docx-0-Genes_8
Caption: and copy number variations (CNVs) of 59 genes, involved in the main cancer pathways (**Supplementary Table 1**)  Click here for additional data file

Genes (44): RUNX1T1 SDHC COP1 RANBP2 RPS6KB1 QKI RPS6KA4 RHEB RET ROS1 RAD51C RAF1 RAC1 SDHAF2 RASA1 RAD51 RBM10 RAB35 RNF43 PTPN11 PTPRT PTCH1 PTPRS RHOA REL SDHA RAD21 RPS6KB2 RUNX1 RAD50 RICTOR RYBP RAD52 PTEN RAD51D RAD54L RB1 RAD51B RPTOR RIT1 RARA RECQL4 SDHB PTPRD
Column: aqac161_suppl_supplementary_tables.docx-0-Genes_9
Caption: and copy number variations (CNVs) of 59 genes, involved in the main cancer pathways (**Supplementary Table 1**)  Click here for additional data file

Genes (44): SETBP1 SNCAIP TBX3 SDHD SH2D1A SLX4 STAT5A SOX2 SUZ12 SMARCA4 STAT4 SMC3 STAG2 SOX9 SMO STK40 SMAD3 SH2B3 STAT3 TAF1 SMAD2 SYK SETD2 SOCS1 SPEN STK11 SPTA1 SMARCD1 ELOC STAG1 SRSF2 TCF3 SMC1A SMARCB1 SUFU SRC SHQ1 SOX10 SLIT2 SMAD4 SOX17 SF3B1 SPOP STAT5B
Column: aqac161_suppl_supplementary_tables.docx-0-Genes_10
Caption: and copy number variations (CNVs) of 59 genes, involved in the main cancer pathways (**Supplementary Table 1**)  Click here for additional data file

Genes (38): TOP2A TET1 WT1 ZBTB2 VHL TFE3 TOP1 TCF7L2 ZBTB7A XIAP XRCC2 TMEM127 U2AF1 ZFHX3 TP63 ZRSR2 TNFAIP3 TP53 VEGFA YES1 YAP1 TSHR TSC2 ZNF703 ZNF217 TERT TSC1 TET2 TNFRSF14 TMPRSS2 TGFBR1 XPO1 TGFBR2 TFRC TRAF2 VTCN1 TRAF7 CCN6
Column: aqac161_suppl_supplementary_tables.docx-0-Genes_11
Caption: and copy number variations (CNVs) of 59 genes, involved in the main cancer pathways (**Supplementary Table 1**)  Click here for additional data file

Genes (32): CHD4 KDM5C MET RHOA RASA1 TAF1 PRKDC RANBP2 NKX2-1 APC BCOR ARID1A MTOR ESR1 NTRK3 STT3A PTCH1 ERBB2 SMAD4 TSHR PPARG HNF1A PIK3CD RNF43 CTNNA1 TET2 CDH1 IDH1 RECQL4 RPS6KB1 TP53 MUTYH
Column: aqac161_suppl_supplementary_tables.docx-3-Gene
Caption: and copy number variations (CNVs) of 59 genes, involved in the main cancer pathways (**Supplementary Table 1**)  Click here for additional data file

Genes (10): FGFR2 EGFR RICTOR FGF10 BRCA2 KRAS CDK6 LAMP1 MYC MYCL
Column: aqac161_suppl_supplementary_tables.docx-4-Gene
Caption: and copy number variations (CNVs) of 59 genes, involved in the main cancer pathways (**Supplementary Table 1**)  Click here for additional data file

Paper: PMC10071142
